Paper: PMC7954759
Source: Rummagene, which extracts columns of genes from supplementary tables. Genes are given as human symbols even where the study used another organism, and not in the table's order.

Column: 10266_2020_Article_569.nxml--mRNA
Caption: (Thermo Fisher Scientific, Waltham, MA USA), and quantified by reading the optical density at **2**  Primer sequences used for RT-PCR analysisGAPDHFibronectinCollagen type IMMP1MMP2MMP12ElastinVEGFIL-1βIL-6IL-8Bcl-2p53p21p16
Genes (8): BCL2 GAPDH IL6 MMP1 MMP12 MMP2 TCEAL1 VEGFA
